Gene lists read by software from the paper's tables and supplementary files (Rummagene). Names were converted to human gene symbols, whatever the organism studied; row order is not kept.

Genes (504): PHF20L1 C2orf92 SCAF4 GCNA KLHDC1 ULK2 NOL4L ZDHHC13 TAF2 IFT74 FAM13A RPGR ZSCAN30 CLPB KIAA0753 MDM2 C3orf18 BIRC6 ROCK1 CHM PRKCH MRPL42 APBB1IP POGLUT1 GALK2 ZNF260 ZMAT3 BBIP1 KLHL3 HINFP SERPINE2 UGP2 FEZ2 ANKRD31 RNF168 TMEM161B SCLT1 RPP14 CEP57 SUDS3 TSGA10 SCAI RASGRF2 SIMC1 CASP8AP2 YIPF6 VNN2 NVL CTDSPL2 ZNF275 CARNMT1 TRDMT1 NAA30 ELP2 TTC19 CWF19L2 ODR4 ATRX ASPHD2 TFDP2 PPID HAUS6 CACUL1 FBXW7 DICER1 NF1 ANKS1A FAM153A C6orf62 STAM2 MAN1C1 CALCOCO2 ANKS3 GRINA TUG1 GCFC2 KMT2C CEP290 STX7 HOOK1 GTF3C3 BRAP EP300 CPT2 SLC35D1 AP4B1 PCNX4 MFN2 TRIT1 STXBP4 L3MBTL1 CPSF6 SNX18 SERGEF BPTF LYRM9 SUPT20H SRPK2 CUL5 FANCM LENG8 LRRN3 FAM117B FITM2 ARRB1 ICE2 CFDP1 DNAJC25 ANKRD17 NFX1 TMEM272 C5orf63 KRIT1 MTUS1 TRIM4 TRABD2A HERC4 SHPRH SMIM8 ZW10 ATP11C XRRA1 CCDC66 EIF2B3 C11orf71 NLK CDKAL1 BCLAF3 ROBO3 SLC12A2 ANKRD26 USP9Y ZNF605 RNF8 HEXD SLC38A6 FCF1 SPG7 CEP83 DROSHA ORC3 LMBR1 ZNF347 UPF3B MRRF NDC1 SLC11A2 ZNF202 ALG6 AGO3 THEM4 TSC22D2 NSMCE2 PCMTD1 KIF3A ZNF333 TANC2 LYRM7 EHMT2 ZNF550 TBC1D32 GAL3ST4 SLC30A9 KLHL42 ZXDC RARS2 NEK1 RNF167 OFD1 AK5 ZNF493 FXN ZBTB41 NUCB2 CFP TBCE ZNF337 ACAD10 FAM161A PLEKHG2 UMAD1 TMBIM4 SRFBP1 ZNF528 EME2 WDFY2 ZNF268 PPP1R3E STRBP FAM135A ACOX1 FUBP3 CHD9 TTLL5 RNF6 ZNF502 SRD5A3 ZBTB24 ANKRD11 ARMCX4 FOXO1 MICU3 WDPCP ENTPD5 C9orf85 FLCN GTPBP10 RAB3IP DNHD1 EVI5 CPLANE1 PLEKHA1 ACP6 FHIT ITIH4 PRKD3 TOR1AIP2 PDCD7 ARHGEF11 AIG1 PWWP2A STK36 DUSP3 SCAPER SPIN2B GNPTAB ZBTB37 RRP15 TMEM45B HOMER1 PIAS2 BCAS4 ANKH TMEM260 SEC23IP HDAC7 PALS2 SPDL1 ALG10B GPC2 KANSL1L ZNF26 GTPBP8 DPY19L1 SPAG16 CEP44 CEP41 TTC31 MAPK14 DISC1 APP GNA11 DMXL2 SIRPB1 ZNF280D EPHB6 LRP6 TRNAU1AP GBE1 DCP2 HDAC6 ZNF136 CAMSAP2 TTC3 CNOT11 PEX14 ZNF274 PCBD2 ZNF182 GGCX ALDH5A1 STK35 ITFG1 SLC39A11 ACSS2 PPIL2 ZNF226 GPAM NLRC5 ZC3H8 IKBKB TTLL3 TFB1M FAM228B ATP6V1C1 ME2 FCHSD1 PDHA1 NCOA6 HSPBAP1 ATG14 TIPIN MEMO1 AKAP9 FAM222B AHI1 CEP70 MTM1 SASS6 TMA7B PIK3R4 SLC37A3 ZNF484 HPCAL4 BTD SIRT5 VPS50 ARL13B SP100 FZD3 ECHDC1 NHLRC2 SZT2 POLR3C ZFP14 FSIP2 PRH1 KPNA1 ARFGEF1 WSB1 LY75 MARK3 DCAF16 TMEM65 ALS2CL NRCAM YLPM1 CPAP OTUD7B GET1 DET1 ANKS6 NSD3 DNAJC30 RFFL CFAP44 ESCO1 ARHGAP32 NOL8 UBAP2 NRF1 THEMIS GMCL1 ZFC3H1 MIGA1 SHLD2 FBXO22 GOLGA4 INO80 SNUPN ZGRF1 CAND1 DMAC2L TRIM37 GPATCH2 KIFAP3 DHX33 ARB2A SETDB1 ZNF224 AK9 XNDC1N FAM216A SDAD1 HSD17B12 ABCB7 SLC18B1 CUBN TRIM68 VPS35 TTC17 PRKCQ MYEF2 SLF1 BBS4 IMMT MLH3 KMT2E CCDC102B HIF1AN CEP89 ARHGEF10 RBM33 TAS2R4 SPMIP4 BRD10 AAMP BKGD GKAP1 ZNF480 NEMF CRYZL1 EPM2AIP1 USP48 PRKCA CEP63 ZNF512 CHD7 FOXP1 FNIP1 CSNK1A1 MSH3 NBEA ERO1B HGSNAT EMC10 LMO7 RBM41 PSMG4 ZNF652 APIP CARF DHTKD1 ZNF383 CENPQ ARHGAP17 ADTRP CREBZF CHMP3 AGO1 SERPINB6 PTGR3 RIMKLB PRORP RTN4 INTS6 BDP1 OSGEPL1 STX2 ERP27 MBLAC2 DNAJC15 ZCCHC9 FER FAM184A IGIP ALG8 OTULIN ATP6V1E2 CSPP1 KANTR ENOSF1 MOSMO HECTD3 VPS45 UBE3D ATXN2 CEP126 GCA AKAP7 PARP11 ASPH ANKRD27 RO60 GORAB CPT1B CLN8 GALNT2 PTPDC1 TTC12 ZSWIM7 CA5B ERLIN2 PRIM2 CLCC1 CASC3 ZNF236 VIRMA ZNF573 NKTR BEX2 PACC1 PLAA MAST4 PM20D2 ZNF248 NOG ZNF518A TRMT2B RIF1 ZFP91 PPCS NIPBL PHF7 ENDOD1 LRCH3 USP8 RPTOR MAP3K2 APBA2 MTMR9 ACACB RAP1B UCHL5 PTPN2 ZC3H14 CCDC146 CCDC7 RRAS2 SMAD2 IFT88 NME7 EEA1 PDE7A
Column: 41598_2023_49135_MOESM1_ESM.xlsx-midnightblue-SignGenes; 41598_2023_49135_MOESM1_ESM.xlsx-midnightblue-ENSG
Caption: not identify any differentially expressed genes (DEGs) (Supplementary Materials Fig. E2 and Supplementary Data **S1**)  Supplementary Information 1

Genes (501): MSH3 ANKRD31 ZC3H8 MLH3 UMAD1 ZNF136 TRMT2B ZNF550 GCNA ATP11C EHMT2 AAMP EPM2AIP1 CHM NOG VPS35 TMEM272 ELP2 ACP6 PTPDC1 SPG7 ITIH4 PLEKHG2 ZNF248 ULK2 RPP14 HOOK1 LRRN3 AKAP7 ARHGEF11 FAM184A PSMG4 UGP2 APBB1IP ZNF480 NIPBL ROBO3 WDPCP ZNF605 SPDL1 CFAP44 NHLRC2 CPT1B GMCL1 BDP1 HDAC7 ARMCX4 RPGR ALG10B MICU3 SIMC1 ALG6 ZNF383 ODR4 ARL13B NME7 THEM4 SPIN2B BCAS4 CHMP3 ENOSF1 NUCB2 PACC1 VIRMA RAP1B FLCN ZNF333 L3MBTL1 PWWP2A ITFG1 ZNF493 ZNF26 ARHGEF10 CHD7 NCOA6 CWF19L2 ZW10 GNA11 CEP44 CCDC7 GALNT2 MRRF ALS2CL APP TTC31 DISC1 SLC35D1 ECHDC1 LY75 ZMAT3 DET1 TBC1D32 DNAJC25 ARHGAP32 DNHD1 ARHGAP17 BCLAF3 GTPBP10 ZNF337 ZFP91 TTC3 ZNF652 FOXP1 YIPF6 KANSL1L VNN2 ACOX1 ANKRD26 CUBN C2orf92 PPCS GAL3ST4 IMMT BPTF UBE3D SP100 DCAF16 HSPBAP1 MFN2 POLR2J3 ZNF226 MAPK14 SCAPER NAA30 XRRA1 GKAP1 PRORP SCAI EMC10 ERP27 BRD10 CENPQ IKBKB TTC12 SCAF4 ANKRD17 AKAP9 FAM228B PDE7A ZNF202 SHLD2 ALG8 PCNX4 ENDOD1 ZNF274 STK36 KLHL3 ZNF512 CLCC1 ERLIN2 MYEF2 ERO1B EIF2B3 HOMER1 LMO7 ZCCHC9 HIF1AN EEA1 NSD3 PIK3R4 STX7 RPTOR TOR1AIP2 EVI5 GTF3C3 DMXL2 CEP57 PDCD7 NLRC5 CSNK1A1 PRKCQ ZBTB37 CCDC146 NEMF ASPHD2 MDM2 STAM2 HECTD3 SCLT1 INTS6 SETDB1 CARF ZNF347 SNX18 BKGD AGO3 TANC2 PRKD3 NOL4L ZFP14 PTPN2 HGSNAT SLC18B1 NF1 CREBZF RBM33 CA5B FITM2 ZBTB24 CLN8 RNF6 FAM135A MARK3 GOLGA4 SUDS3 OTULIN FXN ARB2A ZNF275 SASS6 SDAD1 CFDP1 ZC3H14 NBEA MTUS1 SERPINB6 KRIT1 IFT88 CCDC102B DMAC2L TMEM65 ZNF484 TTLL5 KIF3A ARRB1 ZBTB41 FSIP2 CALCOCO2 RO60 NDC1 HAUS6 CDKAL1 RNF8 POGLUT1 TMEM45B HDAC6 CSPP1 SRD5A3 ATRX ZGRF1 CEP63 ZNF236 ZNF518A TRNAU1AP DICER1 SZT2 BEX2 ALDH5A1 HSD17B12 LRCH3 SLF1 GCA BBIP1 UBAP2 TMBIM4 PRKCH ADTRP ZXDC TSC22D2 CRYZL1 SRPK2 CPT2 TAS2R4 RRP15 PPID ZNF502 OSGEPL1 SERGEF TRIT1 CASP8AP2 ZSCAN30 PRIM2 EME2 FAM222B TRIM68 AGO1 GCFC2 ASPH RARS2 PCMTD1 CFP SIRT5 CEP70 C11orf71 DNAJC30 FAM13A AP4B1 KPNA1 ZSWIM7 FBXO22 FAM117B ANKRD11 AK5 GORAB PPIL2 UPF3B FUBP3 HPCAL4 PEX14 FCHSD1 CACUL1 ZDHHC13 STXBP4 ICE2 ESCO1 C6orf62 ANKS1A HINFP GGCX PHF20L1 FZD3 TRABD2A CNOT11 TRIM37 SLC38A6 EP300 AK9 ZNF268 TTLL3 ROCK1 KIFAP3 YLPM1 CEP83 BTD DROSHA PPP1R3E LENG8 KIAA0753 LRP6 MAN1C1 SMIM8 TFB1M DUSP3 NFX1 KMT2C APIP SLC11A2 NSMCE2 TTC19 SEC23IP SIRPB1 USP48 ZNF528 MAP3K2 DNAJC15 NRF1 BBS4 ZNF280D USP9Y CEP89 SUPT20H CHD9 CPAP MBLAC2 EPHB6 INO80 FNIP1 ME2 SHPRH GPAM HERC4 GPATCH2 PM20D2 POLR3C GBE1 MRPL42 SRFBP1 CPLANE1 FBXW7 TAF2 MOSMO ACAD10 TRDMT1 SPAG16 GET1 MTM1 MIGA1 CCDC66 FHIT STX2 ANKH CEP290 ZNF182 ATP6V1C1 ANKRD27 BRAP DPY19L1 FAM153A APBA2 ACSS2 NKTR DHTKD1 TTC17 ZNF224 ARFGEF1 ZNF573 RAB3IP LYRM9 SLC37A3 AIG1 KLHL42 ORC3 CTDSPL2 IFT74 MAST4 ANKS6 LMBR1 RIMKLB OFD1 DCP2 GRINA ACACB RBM41 SMAD2 SPMIP4 CASC3 GPC2 PDHA1 ATXN2 CUL5 CPSF6 C3orf18 THEMIS MTMR9 RNF168 TUG1 NRCAM DHX33 CAMSAP2 VPS45 NEK1 WSB1 CAND1 ENTPD5 AHI1 ZFC3H1 SLC12A2 HEXD CEP126 RASGRF2 STK35 WDFY2 C5orf63 NOL8 KMT2E CLPB VPS50 TSGA10 CARNMT1 PLAA PIAS2 GALK2 UCHL5 CEP41 PHF7 C9orf85 TMEM260 PTGR3 ATG14 RRAS2 NVL FAM161A SERPINE2 FER KLHDC1 RIF1 IGIP SNUPN ATP6V1E2 PRH1 GNPTAB ABCB7 TMEM161B TIPIN RNF167 BIRC6 GTPBP8 TRIM4 ANKS3 PRKCA RFFL TFDP2 SLC39A11 FCF1 PARP11 TBCE USP8 OTUD7B RTN4 STRBP FAM216A SLC30A9 LYRM7 FEZ2 PLEKHA1 NLK FOXO1 PCBD2 FANCM MEMO1 ZNF260
Column: 41598_2023_49135_MOESM1_ESM.xlsx-midnightblue-symbol
Caption: not identify any differentially expressed genes (DEGs) (Supplementary Materials Fig. E2 and Supplementary Data **S1**)  Supplementary Information 1

Genes (179): ARHGDIB FYB1 CHCHD2 RPL15 SIRPG EEF1B2 DAP3 ST13 ANKRD36B UBP1 NDUFAF6 TMA7 GMFG RPL23 COX17 BIN2 RPL35A COX7C EPC1 RPL39 EIF3H LUC7L3 PI4KA ZNF568 NDUFA1 RPL27A RPL7A HLA-B PPT1 SMAP2 EIF2S2 RPS29 RGL2 DDX50 CD3G CALM3 SELENOH PSIP1 TRMO YPEL2 SELL HNRNPDL SEPTIN7 FKBP5 CENPF RPL24 UQCRB ADCY7 TRAF3IP3 PICALM FLNB RPS12 ARID1A PIK3CD TSLIG3C RPS4X EIF3E RPS20 ABRACL RPL14 RPSA TPT1 RPS15A PCYOX1L RPL5 RACK1 UPK3BL1 BTG1 RPL9 RPS27A RPL13 TENM1 RPL37 CCNI DUT HMGN1 HINT1 TXNIP ATP6V0E1 DPH2 DDX28 PLCL2 SON RPS10 SUSD4 RPA3 NEFL ATP5F1E RPS3A RPS8 BECN1 NDUFB1 OXR1 RPL37A RBX1 RXYLT1 NAP1L1 RPL10A RPL11 ANP32A NACA RSL1D1 HLA-A RPS21 NPM1 RPL3 TMC8 DHFR CDC40 TRMT6 STMN1 CCND3 SGO2 NOP53 KAT14 SORL1 MFNG RAN IL27RA RPL17 ITGB2 COX6C SRSF11 UQCRH RPL13A BCL7A RPS23 RASGRP2 RPS6 TSTD1 MRPS5 RPL31 RPS25 TUBA1B VTA1 NSA2 ATP5MG ZNF577 MAT2A RPS7 UBL5 ACTG1 ERMP1 RCSD1 RPS2 TESPA1 IL7R FCMR CALM1 RPS27 NDFIP1 UBE2O RPS13 WAC RPL21 RPL7 RPL22 RPL32 RPS16 PEBP1 CELF1 DEK RPS24 COL18A1 RPL6 RPL34 CYTIP PLEKHG4 YWHAB ERP29 C22orf39 MSN MBD4 PITPNB MTMR4 RPL4 RPL26 TRA2A RPL38
Column: 41598_2023_49135_MOESM1_ESM.xlsx-royalblue-SignGenes; 41598_2023_49135_MOESM1_ESM.xlsx-royalblue-ENSG
Caption: not identify any differentially expressed genes (DEGs) (Supplementary Materials Fig. E2 and Supplementary Data **S1**)  Supplementary Information 1

Genes (191): RPL7A EIF3H YPEL2 SGO2 ARID1A EPC1 UPK3BL1 TSTD1 RPL39 RPL5 CALM1 RPL3 RPS20 MFNG DPH2 TMC8 EEF1B2 RPL17 UBL5 DUT NSA2 TESPA1 MT-CO3 SEPTIN7 PLCL2 EIF2S2 DDX50 RPL37A MT-CO2 TRA2A VTA1 MT-ATP6 RPL6 MT-ND2 SRSF11 RPS7 COX7C CHCHD2 RPA3 MT-CYB RPS3A ITGB2 MTMR4 TRMO IL27RA MBD4 MT-ND5 COL18A1 TRMT6 RPS13 FLNB PCYOX1L RPS16 CALM3 COX6C UBE2O RAN NAP1L1 TUBA1B FYB1 ZNF577 RBX1 TPT1 BIN2 MT-ATP8 RPS27A DEK NDUFB1 RPL27A ATP6V0E1 RPS24 ZNF568 FCMR RPL10A ANKRD36B SIRPG ATP5MG CELF1 MSN RPL15 CYTIP RPS25 UQCRH RPS2 RPS8 GMFG RPL22 ACTG1 ATP5F1E RSL1D1 MT-ND1 RPL23 RPL13A PEBP1 NEFL NDFIP1 PITPNB RPS21 RASGRP2 NDUFA1 TENM1 TSLIG3C ANP32A ADCY7 RPL34 MRPS5 PICALM DDX28 PSIP1 RPL26 RPL7 DAP3 HLA-A ST13 TRAF3IP3 TMA7 CCNI RPL37 EIF3E MAT2A ERMP1 RPL38 LUC7L3 BCL7A CCND3 NACA RPL14 SELL HNRNPDL RPL31 BECN1 YWHAB NOP53 RGL2 UQCRB UBP1 SMAP2 PLEKHG4 MT-ND4 RPL4 RPS4X COX17 CDC40 CD3G RPL9 SORL1 WAC ARHGDIB C22orf39 RPL21 RCSD1 RPS29 RPL24 HINT1 DHFR HMGN1 ABRACL PIK3CD CENPF BTG1 NDUFAF6 SELENOH ERP29 MT-ND3 PI4KA FKBP5 TXNIP RPL13 MT-CO1 RPS12 RPL32 RXYLT1 MT-ND4L RPS6 IL7R RPL11 SON RPS23 KAT14 NPM1 RPSA RPL35A PPT1 SUSD4 RPS15A STMN1 RACK1 OXR1 RPS27 RPS10 HLA-B
Column: 41598_2023_49135_MOESM1_ESM.xlsx-royalblue-symbol
Caption: not identify any differentially expressed genes (DEGs) (Supplementary Materials Fig. E2 and Supplementary Data **S1**)  Supplementary Information 1

Genes (278): ECHDC2 NOPCHAP1 TCOF1 TRA2B CCAR1 FOXO4 SNRNP35 UPF3A FRA10AC1 UXT CDC16 PSMA4 DENR ATP6V1A UBXN4 UFD1 NEXN BEX4 NUTF2 MAP9 RSBN1L ARID4A KIF20B TOP1 SMIM13 CBR4 SLC25A26 POLR3GL MPHOSPH10 NAA16 POLD4 HAUS5 MPHOSPH8 COIL USP1 HEBP2 UBE2V2 JADE1 GTF2F2 DRG1 RTRAF CA11 SLC30A6 ATP1B3 PHF19 IGBP1 BOD1L1 MRPS15 NDUFS4 KHNYN POLR2C AIF1 UTP23 TCF3 TAF3 FAM76A TET1 GGT7 GPN2 UBE2E1 CWC27 TBC1D24 SMIM10L1 MED29 TXLNG ESF1 CCDC88A IMPACT DDX46 CCDC18 INTS4 PHC1 ATPAF2 CSAD RDH11 GOT1 MYCBP COX20 PURA SMC2 PRPF38B ATG3 B4GALT4 PPFIBP1 PPM1N VTI1B BAZ1A SMC6 DUSP12 TMTC3 HDAC2 TMEM203 NKAP RBBP6 RIOK1 ERCC5 CFAP36 DDX21 SPART MCTS1 ARID4B NEK9 RRP1B POLE3 FIP1L1 CCDC91 GRK5 PLAG1 IFI6 PPIL4 TUSC2 MARS1 MRPL30 BET1L TYW1B KXD1 CCDC186 FKBP3 COPRS SYNCRIP TRUB2 MFSD12 SCYL2 SNRNP48 NOP58 JAM3 ANKRD12 MED4 TRMT10A PPIG DDX18 SLTM PIGS ZNF829 DDX55 QTGAL DHX29 SUMF1 LLPH CAPS NSRP1 THOC2 WIPF2 TMEM8B STEEP1 ACAT2 LARP1B UBE2Q2 HABP4 XPA PIN4 MTFMT FKBP2 SRF ERF GCN1 RAB5A ANKRD49 COQ2 SLU7 WBP4 NKAPD1 CCDC25 MED11 MAGEF1 SLC25A44 SEC62 PHF6 RBM25 LINS1 CCDC34 FASTKD5 LYRM4 ZC3H6 MRPS9 KANSL3 ATXN10 EIF5B STRADA MAP7D3 RFC1 XPNPEP1 TAF11 PRP4K PNISR BRD3OS CCDC152 BRD2 ACOT13 MTERF2 ADCK2 TP53 MALSU1 EBAG9 RPUSD4 PJA1 CEP120 PSMB7 REST BRIX1 WDR55 TRIM65 ZBTB7A PDP2 MAN2B2 GNL2 LONP2 SLC4A1AP NOL7 RFC3 PABIR2 ZMAT1 PSMD4 ZNF622 UBAC2 POLR1F KRR1 WASHC3 MYOM1 SUGT1 CIRSR MACO1 NME4 LRRFIP1 GPR160 PRPF40A BNIP3 COMMD7 NDUFA5 ZNF830 KIAA0513 ZBTB44 NFIC LARP7 UPF2 SMC3 MIMS2 SRP72 ITSN2 DNAJC21 HMGN5 BEX3 NIT1 SSBP1 NRBP2 DXO TMF1 CSGALNACT1 CCDC112 PGGT1B CFAP68 MAN2A2 GPR107 ATP5PO SLC50A1 PCF11 EXOSC6 TLK1 APLF MRPS30 RPF2 ZFAND2A CWC25 RP9 RTF1 COX14 CCDC82 ANP32B CCDC90B KRCC1 TTL DNAJC2 SNRPD1 GGNBP2 NACC1 RBMX2 TBCC CCDC59
Column: 41598_2023_49135_MOESM1_ESM.xlsx-tan-SignGenes; 41598_2023_49135_MOESM1_ESM.xlsx-tan-ENSG
Caption: not identify any differentially expressed genes (DEGs) (Supplementary Materials Fig. E2 and Supplementary Data **S1**)  Supplementary Information 1

Genes (279): PPIG CDC16 TAF11 POLD4 MIMS2 SMIM13 TAF3 FOXO4 RSBN1L UBE2V2 ANKRD49 SLC4A1AP TUSC2 PURA ZNF622 FKBP2 KANSL3 TTL PHF6 RFC3 HAUS5 NOL7 PJA1 DHX29 SSBP1 RBMX2 TXLNG DRG1 FIP1L1 IFI6 NDUFS4 RBM25 MCTS1 SLC30A6 SMIM10L1 SLU7 GGT7 BRIX1 BOD1L1 COX20 CSGALNACT1 CCDC152 TOP1 NUTF2 BAZ1A KIF20B DNAJC21 FAM76A NKAPD1 PIN4 TLK1 PNISR HMGN5 PSMD4 XPNPEP1 SEC62 PHC1 ACAT2 CIRSR TCF3 MARS1 PRP4K PLAG1 CWC25 UXT EXOSC6 ATPAF2 NEK9 ACOT13 FRA10AC1 TET1 UBE2E1 SMC2 LONP2 MRPL30 CCAR1 NME4 COPRS BRD2 EBAG9 TMTC3 MYOM1 USP1 UBXN4 CFAP68 CSAD SCYL2 SUMF1 RBBP6 ATP6V1A GPR107 MAP7D3 DXO MTFMT RDH11 ZMAT1 IGBP1 CBR4 PRPF40A FKBP3 NDUFA5 ATG3 JAM3 GRK5 NIT1 JADE1 CCDC90B CWC27 LINS1 NFIC ATP5PO SLC25A26 LYRM4 NOPCHAP1 INTS4 RAB5A POLE3 BRD3OS SPART ERF NACC1 AIF1 BEX3 STRADA ECHDC2 KRCC1 SNRPD1 MED11 CAPS THOC2 SMC6 VTI1B RTF1 GTF2F2 UBAC2 PABIR2 MTERF2 ATXN10 COIL ANKRD12 PSMB7 WDR55 SRF SLTM DDX21 NKAP RPF2 ZFAND2A NSRP1 MALSU1 SUGT1 REST PSMA4 UPF3A TRUB2 ERCC5 EIF5B HEBP2 COQ2 CCDC91 MRPS30 PGGT1B SNRNP48 DDX55 QTGAL SNRNP35 PCF11 PPIL4 ADCK2 RFC1 TP53 PIGS CCDC18 UBE2Q2 TRMT10A GCN1 LLPH NOP58 B4GALT4 TRA2B ANP32B KRR1 POLR1F WIPF2 CCDC59 LARP7 STEEP1 BET1L RTRAF SLC50A1 WASHC3 TMEM8B ARID4A KIAA0513 KXD1 TYW1B WBP4 POLR2C CCDC25 MFSD12 NEXN KHNYN CCDC82 MAP9 ZBTB7A CEP120 TMEM203 TBCC CA11 CCDC112 DDX46 MRPS15 ZNF830 LARP1B GGNBP2 DUSP12 ITSN2 UTP23 RIOK1 MYCBP IMPACT APLF NRBP2 MED4 PPFIBP1 PPM1N LRRFIP1 MAN2A2 CCDC88A ZNF829 ZBTB44 PHF19 MAN2B2 SRP72 UFD1 GPN2 SLC25A44 MED29 MPHOSPH10 MRPS9 GOT1 CFAP36 RP9 CCDC186 RRP1B MPHOSPH8 DDX18 TBC1D24 XPA TRIM65 DENR GPR160 ESF1 CCDC34 GNL2 SMC3 TMF1 HDAC2 POLR3GL ATP1B3 MACO1 RPUSD4 ARID4B BEX4 COX14 UPF2 PDP2 DNAJC2 ZC3H6 NAA16 TCOF1 COMMD7 PRPF38B MAGEF1 HABP4 BNIP3 TMC6 SYNCRIP FASTKD5
Column: 41598_2023_49135_MOESM1_ESM.xlsx-tan-symbol
Caption: not identify any differentially expressed genes (DEGs) (Supplementary Materials Fig. E2 and Supplementary Data **S1**)  Supplementary Information 1

Genes (1380): WDR43 PIP5K1C PSD4 TBC1D22B BRI3 EHD1 TAPBP VAMP5 ZNF787 VPS9D1 TIMM13 ZFYVE27 GMPPB NSDHL PLPP5 UBTF BIVM PPP1R3F CISH MEPCE IRF7 BRD3 NFKBIB CPSF1 CAD U2AF1L4 NFKB2 RBM42 LAGE3 SHKBP1 GSDMD BFAR NRBP1 GMEB1 DNAJC11 ATP6V1E1 PLPP1 ABHD12 HACL2 INPP5A TOMM34 EPHX2 STK11IP PTOV1 CAPN12 POLR3H RANBP1 NUDT1 USE1 BRICD5 DDX56 RRP9 ZNF398 MAP1S FXR2 PES1 P3H1 MTRES1 UBE2M STT3A TAF6 RNPEPL1 COA8 EXOC3 KIF22 UBXN1 UNKL TBCD SNAI3 BORCS8 HCST NOTCH1 ZBTB7B RPL36 VARS1 ETFB TMEM208 RHPN1 SEPTIN1 MAP3K6 LYPLA2 PSKH1 POLR2J CENPT SH3TC1 OGFOD1 TRAPPC12 DGCR6L STX16 IFT27 R3HDM4 LIMD2 SHISA5 SIPA1 MMS19 BIN3 P2RX4 MIGA2 ARPC2 SYNE3 PCYT2 SNRNP200 ARHGEF19 BCORL1 ICAM2 TSPO CD6 C11orf68 PRR12 NAPRT INO80B TRAPPC6A TUT1 RUVBL2 TMEM141 AP2M1 GALNT6 CTSF WWP2 RNASEH2C NDUFB10 BCL2L1 MEGF6 RRP1 FAM229A ANKRD52 MBD3 GADD45GIP1 PARVG IFITM1 RETREG3 DHCR24 CD27 MIB2 PIN1 FBXO31 UNC45A MIF PPM1M CENPB RRP7A AP1M1 ACD MFSD11 AKAP8L RPS19 CDK4 NMT2 FBRSL1 ZNF764 SHC1 VPS16 ANXA11 TNK2 GMPPA TRMU ZNF598 AAAS INTS15 KCNQ1 MTG2 RPUSD1 FLII ELP6 CHPF2 ATF1 URGCP RANGAP1 ZNF836 TPM4 HMOX2 OXLD1 TRMT1 GARRE1 DOT1L TCFL5 NADSYN1 ARPC4 RELB NCOR2 SSRP1 ZFAND2B SPOUT1 ISG15 PTCD1 ARL2 E2F6 DDX54 CSRP1 CNNM3 CD2BP2 BICD2 DMAP1 NDUFA13 CD4 TMEM222 LAMTOR4 DCXR ITPKB HRAS CARNS1 FKBP1A STUB1 PYGO2 ZNRD2 CARM1 CHMP6 CHCHD10 PSEN1 LTBP3 RPS11 UQCC3 UQCRC1 RPS4Y1 PLPBP CCDC92 FAHD2A DHX30 CDC34 CENPX RHBDF2 DCAF8 MICAL1 PNPLA2 RAF1 DPP9 ADRM1 ADAMTS10 DTX2 ZNF562 KAT5 PRPF40B CCDC22 MCRIP2 BORCS6 UBE2L3 SIVA1 E4F1 DNAJB2 PRKD2 EMD INTS1 EXOSC5 CARD19 INTS11 TYMP RFXANK SUPT5H AP2A1 TGFBRAP1 ADGRE5 AP3S2 ZBTB17 TMEM205 NSUN5 SAP30BP NUDT22 MMP24OS DAPK3 EVL RHOT2 EML3 HAPLN3 CC2D1A DOLPP1 SNRNP70 TSPAN5 TSPAN32 INPP4A PCED1A TUFM CCDC57 UBL7 ZMIZ2 JADE2 MCM5 INF2 ORMDL3 PCNX2 SLC5A6 ATG4D DDX19A UCK1 TBCA HIC2 CLK3 SBK1 TCIRG1 SIRT2 PRMT5 UBE2J2 SAC3D1 FAAP20 CHMP1A DUS1L OSBPL7 TOP1MT MGAT4B CRY2 TTC16 SLC25A22 MADD ALKBH7 IDH3B PYCARD GSTP1 PLEC ZNF444 GCHFR TXN2 CYBA ALG1 TLE5 UPF1 ELOF1 BOP1 SBF1 TPD52L2 SNRNP27 PTPN23 CNPY3 HSD17B10 PIP4P1 KIFC2 DGKZ MAP4K2 P4HTM TBC1D17 MANBAL WDR13 SNX17 ORAI2 SPHK2 FXYD5 PXMP4 PFKL SNF8 KIF1C REX1BD TBC1D9B DKC1 AKNA ARSA THRA BCL2L12 PARL MAP3K11 MRTO4 PSMC4 THEM6 TAFAZZIN EIF4G1 NAA10 AP5Z1 SPRYD3 C8orf33 RER1 YIF1A TEX264 TPRG1L LSM7 LRSAM1 TMUB2 UBASH3A SLC75A1 DSC1 FUCA1 MRPS18A UNG ENGASE TGOLN2 BCL7C TIGD5 H1-10 QSOX1 EXOC7 SAMM50 ENTPD6 HYI FAABTP PNMA6F JMJD6 HTT POR SMARCB1 LZTR1 ZAP70 ATP13A1 GPS1 GLYCTK UBE2G2 MVP NUBP2 MLX MRPL28 TOLLIP SAMD10 GDPD3 NDUFS7 SUGP2 NPM3 SBNO2 KCTD2 TACO1 TMED8 TAOK2 NDUFA10 TRAP1 TPCN1 DHRS13 DVL3 SLC25A1 NDUFAF3 SART1 RRAGA TXNL4A USP19 TLE3 MVD SLC7A1 ATP2A3 MPZL1 CTDSP1 GTF2F1 NOSIP EPHA1 TMEM229B RPS14 ZNF101 ANKRD13D PPIE AP1G2 EIF6 AURKAIP1 RNASET2 KAT2A ENDOG ZNF511 INSL3 ANXA6 CCDC28B NFATC1 MAF1 DDX11 MAP4K1 PLEKHB1 LAIR1 SNX12 NDUFB7 TSPAN17 AMIGO2 BLVRB RAB11FIP4 ILKAP DAZAP1 PQBP1 ARAF POLR2G BCAP31 ARL17B UPP1 CLTB GPANK1 MAPKAPK3 DNAJC4 BBLN RPS3 PDPK1 PRMT1 ENDOV PRDX2 BTN2A1 ST3GAL1 EIF3G RPS28 PRPF31 SYTL1 GFUS ADPRS ODF2 COQ4 DVL1 IMPDH1 RPS6KA1 EXD3 NPLOC4 CPTP MZT2B CUL9 CYTH4 CDK2AP2 RABAC1 SELPLG LAT PLEKHB2 CRTC1 NTMT1 PLOD3 PAXX UBA7 ATP6AP1 POLR2L ARMC5 G6PD ISG20L2 NOL9 CBX3 NUCB1 PNMA3 FAM50A YY1 CHLSN VPS28 TECPR1 PLCB2 PLXDC1 ZNF776 MCRIP1 TUBG2 ACO2 PGD SH3GLB2 PLSCR3 VPS25 RPS6KB2 BANF1 NEO1 NDUFS8 ARFGAP2 PYGB ICAM3 SNAPC2 PLD3 TJAP1 RANBP3 NUBP1 RFNG IL17RA PARVB OTUB1 PRKCZ ATAD3B POLD2 ACTR8 VILL RPS19BP1 GNAI2 NUDCD3 ZNF429 TMEM147 NARF RBMX PPP1R13B DCTN1 SLC2A11 GUCD1 FASTKD4 ATP6V0B RRAS ACTR1A NOL12 SCAP CENPP MTA2 FIS1 RNF123 GALT TMEM259 PRELID1 LAX1 GTPBP1 CCM2 AGMAT STN1 PPP2R2D PTK2B SIT1 POLM C12orf57 ASNSD1 XPOT RPP21 MCM7 CD82 CYBC1 INPP5D UNC13D ASPSCR1 ATRIP CDYL2 INPP5K CYC1 BAP1 DDI2 NSMCE1 MTOR ANO9 ZNF419 NUDT16L1 RPS15 DDX39A SLC45A4 LYL1 THAP3 RAD50 TMEM134 RANGRF SIGIRR AIMP2 SELENON SEC31B PCBP4 NUDC TMA16 CHMP2A WIPI2 FLYWCH1 CLSTN1 COPE CAMKK2 PSAP SLC67A1 IGHMBP2 LIMS2 DPM2 SLC35H1 TFPT HGS ACOT8 PPP1R7 PEX16 GIT1 MED16 FAM234A ITPA MAPKBP1 ADPGK POLR2E PACS2 TATDN2 HDGFL2 TLE2 TMC6 PUF60 TFIP11 TBC1D10A DYNLRB1 WDR45 FBXW5 PATZ1 ORAI1 NICOL1 ATP5MC1 OGFOD3 AIP FASTK SNRPD2 BCL9L ZNF316 PLEKHM2 VPS35L UBIAD1 DPP7 PPP1CA GRK2 LMF2 NOC2L APBB1 BABAM1 PRKCSH RPS6KA2 NDUFA11 ATP6V0E2 CDK2 SIRT7 UBXN6 ISY1 SLC44A2 TMEM120A METAP2 IFITM3 RPS18 EPS15L1 B3GALT6 ACP2 KEAP1 INPPL1 MBOAT7 VMA21 HELZ2 TMEM223 MROH1 NELFA TMEM250 SH3BGRL3 B3GAT3 DDA1 CCNYL1 ELMOD3 HSPBP1 APRT PNKD NMRAL1 GPAT4 FZR1 POP7 TUBB FLNA RPL29 NDUFA3 STARD7 ATP13A2 SLC38A12 ARFRP1 ZFP82 SYNGR2 TMEM120B IL16 NDUFS6 SCAMP2 MRPS26 HVCN1 LGALS3BP ARMC6 IKBKE LETM1 CPNE1 RPL35 MIDN YPEL3 DNM2 TMEM127 IP6K1 MYO1G CYTH2 ITGAL NKIRAS2 BRF1 RFX1 TMIGD2 R3HCC1 TBC1D10C PKD1 SLC39A3 SLC2A4RG ACAP1 ZNF717 LTB FPGS YJU2 ROMO1 TUBD1 MAFK GNPDA1 SPPL2B MMAB MYG1 FAM120AOS TRIM8 NCF4 USP36 TIMM44 MAZ NELFB RXRB FAM89B SNAP47 EDC3 SCAND1 TIMM10 MTHFR TANGO2 AXIN1 WDR18 CAMTA2 TRAPPC2L TRIM27 DRG2 SMARCA4 SNRPB FBXL15 LYSMD4 GATB ISG20 CCDC88B KLF16 DBP DNAJC5 KPNA6 SCYL1 ZNF551 TRAPPC9 ALAS1 RCC1L PAGR1 METTL26 GNL1 AARS1 LDLRAP1 EHBP1L1 TMEM94 CIB1 SLC3A2 TSSC4 CNOT3 TKFC DGCR2 PRR5 CD7 PARP10 ZNF778 ZSWIM1 SLC38A10 NQO2 ATF6B MICOS13 PRDX5 MRPL41 ARID3B LCMT1 CHID1 CAPNS1 DYNC1LI1 TMEM175 DDX41 PSMD3 TCF7 NMT1 SSNA1 RBM8A ECSIT ALG3 CCDC32 IFRD2 NME3 ARRDC2 RAD9A CCDC107 SEC16A POLE IMP3 PHPT1 RABL2B ADAM15 AUP1 MAN2C1 LONP1 C19orf25 ACAP3 RASSF7 WDR46 AK1 PDZD4 MAN1B1 ERI3 MRPL4 ETS2 SH2D3C CXXC1 PAFAH1B3 MRPS34 NDUFV1 RAB1B TRAM2 CTSB C6orf47 RDH13 MED15 WDR27 FMNL1 ZER1 LAPTM5 ANKRD23 GRK6 LIPE REXO1 INO80E AKIRIN1 GABPB2 AP2A2 GRAP AMDHD2 C1orf35 GAK ACCS PTP4A3 UNC93B1 ZFPL1 LMAN2 UBL4A SNRPA MRPL12 TMEM164 TBCB ACIN1 ECHS1 DENND4B COX5B TMEM14B CACNA1I TRPV2 LTBP4 PUS1 PKN1 ATP5F1D ULK1 PANK2 NDUFS5 RPS9 HSBP1 FAM3A UBE2I IGFLR1 SCAMP3 LIN52 OGFR RNF187 AP2S1 INAFM1 HAGH PAF1 CD320 NDRG1 RPLP2 PITPNM2 FAU CDIP1 MRPL54 TTC7A TCEANC2 TUBGCP2 GRWD1 HDHD3 FOXRED1 AP1S2 RAPGEF1 GPX1 COG1 NFKBID NAGK WDR54 NINJ1 RBM19 PPIH MAST3 EIF3B CD37 RPL18 SPSB3 RNF121 FTL SETD1A SF3B5 HCFC1 ZNF512B TRIM28 PPP2R5D MAD2L2 TTLL12 ABCB8 TMEM160 CCS SH3BP5L OAZ2 FHIP2B GYS1 PLEKHG5 TYSND1 FAM43A PET117 CABIN1 JAK3 TM7SF2 TJP3 FBH1 SLC66A2 DDX49 FASN ZFPM1 ATIC LRRC47 HMBS AOAH HMGCL ZNF304 TRMT2A USP20 PRPF18 TPRA1 DGKQ RBM38 ARMH1 CCDC137 CCT3 MIDEAS OBSCN CSNK1D RPL41 RIPOR1 HEXIM1 THAP7 STIP1 VRK3 GOLGA7B APOL1 SLC43A1 AGTRAP B4GALT7 CLK2 WDR90 FRMD8 ARSK ZNF335 CCDC69 NBEAL2 PPP1R9B FCGRT DPM3 MAD1L1 UBA1 TSR3 CNTROB DNTTIP1 RNF40 WAS BTBD6 RPL10 GEMIN4 CREB3 TMEM9 KCTD20 CRIP2 PSTPIP1 HEMK1 RASSF1 BORCS7 ARRDC1 HDLBP KLHL36 SORBS3 MAP3K3 NAA38 VPS51 ZNF549 DTX1 ARRB2 RWDD2B ATG101 LY6E CD247 XPO6 MRPS10 YDJC VIPR1 MRPL37 SIRT3 TADA3 USP11 RABL6 LPCAT3 BSG NEK8 ABHD14A COLGALT1 HDAC5 CIITA ING2 PPAN TUBGCP6 TIMP1 TNFRSF14 SLC39A4 CRIPT TNFRSF25 FAM53B MEN1 PDAP1 D2HGDH NCLN SCRN2 SELENOO RPS6KA4 CDC37 TRIM11 ZFYVE1 ILK PPP1R18 BRAT1 PHKG2 GMIP TYK2 PRMT2IP NOD1 ATXN7L3 MOB2 ARHGAP9 PSMC3 GOT2 MYO15B TMEM161A USF2 GGA2 PHF13 TCEA2 SEMA4D CITED4 REC8 HLA-E FAM193B MAPK3 ENTREP3 ENO3 CD79B MYPOP SYF2 PSMD8 EDF1 STARD3 CDK10 PRPF4 ROGDI SPOCK2 SKIC2 C19orf53 ATP6V0D1 ATG9B NDUFAF8 CLCN7 MAP2K7 AATF NAA80 VGLL4 CD99L2 MGMT SUN2 PHB1 S1PR4 NDUFA9 CHCHD5 ARHGAP27 AMPD2 TSC2 WDR82 NHLRC3 ERAP2 CTSD TECR CNN2 APBB3 BRPF1 FLOT2 ANXA2R ACOT7 FBRS ETHE1 ARHGDIA CDH23 TRAPPC1 ZFP64 P4HB NRM SLC25A11 FARSA RPL8 ITGA5 BRK1 SH3GL1 NEDD8 ALDH16A1 TIPE1 LGALS9 PKP4 CEP164 APEH SLC22A17 MCRS1 GTF3C5 MZF1 BRD4 GPR108 COG8 SMG5 RUBCN DNPH1 SERF2 TNIP2 NXF1 IDH2 FAAP100 PIGM PMPCA BTN3A2 GTF2H2 NCAPH2 BBC3 RNF185 RBM10 CCDC167 ABCF3 DAXX PGGHG DYNLL2 EIF2B5 CIAO3 RNF220 TMEM179B GGA1 KLHL27 RASAL3 HEMGN IL4R CARMIL2 ACBD4 SELENOM ARFGAP1 KDM4B PSMG3 POLR2I CCNL2 MRPS31 TRAPPC3 VAV1 FAM174C APBA3 IP6K2 URM1 METTL1 DOK2 PSMD13 MGAT1 BATF AGFG2 YY1AP1 SGTA ZNF282 RIN3 GSTM4 PRKAR2B ECH1 SSR4 CNP SMPD1 GRN RBBP5 FIBP CAPN15 MED22 PNKP HPCAL1 PIH1D1 ATXN2L DMAC2 ABCA7 COQ8A WDR45B CD81 ANAPC11 PGAP3 SLC12A9 MXD4 PGLS CTC1 COMMD4 THOP1 SARS2 PLCG1 MAP2K2 PLEKHO1 CLUH GMDS APOLD1 MOB3A PMVK PDE9A MOV10 ZDHHC4 SLX9 ATG4B DHRS3 TNIP1 COMTD1 COL6A2 IDH3G XRCC6 COQ9 EIF2B4 DVL2 ZNF426 TOX2 MAPKAP1 RABGGTA RELT ANKRA2 CASTOR1 PARP1 STK11 NT5C NHP2 NT5C3B HSPB1 TIMM50 DSEL STK10 NCK2 WASF2 TMEM219 SFI1 HEXA ARHGAP45 LSP1 CBX6 GPX4 MUTYH CD151 CORO1B GUK1 POLRMT LSM11 ARHGAP4 ATOX1 ARID5A ACADS LRRC14 CIRBP RBCK1 VPS4A CHURC1 BAG6 SSH1 IL32 TMEM11 RAB5C FRG1 JMJD4 BEX5 CYB5D2 RHBDD2 DGKA BAD RNH1 YKT6 DHRS1 MZT2A U2AF2 SH3BP1 DDRGK1 FAHD1 CLPP CINP MLST8 PLEKHJ1 RPS5 CCDC12 ANO10 DGAT1 JMJD8 ZNF783 CAPN1 LMF1 PDXK CHTF8 MRPL14 ZNF91 ATP5MC2 SDF4 ELOB DEAF1 DLGAP4 ZNF175 ZFTRAF1 NSFL1C SRSF4 CTDNEP1 SGSM2 MSRA GPAA1 RPL28 UROS SAV1 ZBTB48
Column: 41598_2023_49135_MOESM1_ESM.xlsx-turquoise-SignGenes; 41598_2023_49135_MOESM1_ESM.xlsx-turquoise-ENSG
Caption: not identify any differentially expressed genes (DEGs) (Supplementary Materials Fig. E2 and Supplementary Data **S1**)  Supplementary Information 1

Paper: PMC10739740 (part 4 of 5)
